Gene lists read by software from the paper's tables and supplementary files (Rummagene). Names were converted to human gene symbols, whatever the organism studied; row order is not kept.

Genes (6): FKBP5, TSC22D3, HP, SGK1, NR3C2, PHEX
Column: v1.xml-Table_3-Unnamed_0

Paper: PMC7954975
